Paper: PMC11067279
Gene lists read by software from the paper's tables and supplementary files (Rummagene). Names were converted to human gene symbols, whatever the organism studied; row order is not kept.

Column: 12864_2024_Article_10323.nxml-Table_1-Metabolic_pathways
Genes (21): AKT1 ATG4B CAPN2 COX4I1 CPT1A CS IFRD1 IGF2 PHKA1 PHKB PHKG1 PPARG PPARGC1A PRKAB2 PRKAG1 RPTOR SLC25A6 SLC2A1 SLC2A9 SOD2 SQSTM1

Column: 12864_2024_Article_10323.nxml-Table_2-Metabolic_pathways
Genes (15): ACOX1 CAT CD36 CPT1A DIO3 HADH IFRD1 PHKB PRKAA1 PRKAG2 SLC2A2 SLC2A8 SOD2 SREBF1 UVRAG

Column: 12864_2024_Article_10323.nxml-Table_3-Genes
Genes (7): ATG12 DIO1 IGF2 PPARG PPARGC1A PRKAA1 RPS6

Column: 12864_2024_Article_10323.nxml-Table_4-Metabolic_pathways
Genes (7): ACAA2 GYS2 PHKA2 PHKB PRKAB2 SLC2A12 SLC5A1

Column: 12864_2024_10323_MOESM3_ESM.xlsx-Primers-Unnamed_3
Genes (46): ACAA2 ACOX1 AKT1 AR ATG12 ATG4B CAPN2 CAT CD36 COX4I1 CPT1A CS CTSB EIF3F ENO3 FASN FGF2 GYS2 HADH IFRD1 IGF1 IGF1R IGF2 PHKB PHKG1 PPARG PRKAA1 PRKAA2 PRKAB1 PRKAB2 PRKAG1 PYGL RPS6 RPTOR SCD SLC2A1 SLC2A12 SLC2A2 SLC2A8 SLC2A9 SLC5A1 SOD2 SQSTM1 SREBF1 ULK1 UVRAG

Column: 12864_2024_10323_MOESM4_ESM.xlsx-Feuil1-Unnamed_1
Genes (57): ACAA2 ACOX1 AKT1 AR ATG12 ATG4B CAPN2 CAT CD36 COX4I1 CPT1A CS CTSB DIO1 DIO2 DIO3 EIF3F ENO3 FASN FBXO32 FGF2 G6PC2 GYS2 HADH IFRD1 IGF1R IGF2 PHKA1 PHKA2 PHKB PHKG1 PPARG PPARGC1A PRKAA1 PRKAA2 PRKAB1 PRKAB2 PRKAG1 PRKAG2 PSMA1 PYGL RPS6 RPTOR SCD SLC25A6 SLC2A1 SLC2A12 SLC2A2 SLC2A8 SLC2A9 SLC5A1 SOD2 SQSTM1 SREBF1 TRIM63 ULK1 UVRAG
